Paper: PMC13739729
Source: Rummagene, which extracts columns of genes from supplementary tables. Genes are given as human symbols even where the study used another organism, and not in the table's order.

Column: 41564_2026_2511_MOESM2_ESM.xlsx-1b_3-ID; 41564_2026_2511_MOESM4_ESM.xlsx-3c-ID
Genes (6): C6, C4A, C2, C7, C3, C5

Column: 41564_2026_2511_MOESM4_ESM.xlsx-3f_1-ID; 41564_2026_2511_MOESM4_ESM.xlsx-3f_2-ID
Genes (7): C7, C3, C5, C6, NDUFA2, C2, PLEKHM1
